Paper: PMC10829319
Gene lists read by software from the paper's tables and supplementary files (Rummagene). Names were converted to human gene symbols, whatever the organism studied; row order is not kept.

Column: 12894_2024_1404_MOESM1_ESM.docx-1-Gene_symbol
Genes (111): ABCD1 ABCD2 ABCD3 ABCD4 ACAA1 ACAD11 ACAT1 ACBD5 ACOT1 ACOT2 ACOT4 ACOT8 ACOX1 ACOX2 ACOX3 ACSF3 ACSL1 ACSL3 ACSL4 ACSL5 ACSL6 ADH1A AGPS AGXT ALDH3A2 AMACR ATAD1 BAAT CAT CRAT CROT DAO DDO DECR2 DHRS4 DNAJC10 DNM1L ECH1 ECI2 EHHADH EPHX2 FAR1 FAR2 FIS1 FNDC5 GNPAT GRHPR GSTK1 HACL1 HAO1 HAO2 HMGCL HMGCLL1 HSD17B4 IDE IDH1 IDH2 IDI1 IDI2 ISOC1 LDHA LONP2 MDH1 MLYCD MPV17 MPV17L MPV17L2 MTARC2 MVK NOS2 NUDT12 NUDT19 NUDT7 PAOX PECR PEX1 PEX10 PEX11A PEX11B PEX11G PEX12 PEX13 PEX14 PEX16 PEX19 PEX2 PEX26 PEX3 PEX5 PEX5L PEX6 PEX7 PHYH PIPOX PMVK POMC PRDX1 PRDX5 PTGR3 PXMP2 PXMP4 RHOC SCP2 SLC22A5 SLC25A17 SLC27A2 SOD1 SOD2 TMEM135 TRIM37 XDH
